Paper: PMC2872668 (part 1 of 3)
Source: Rummagene, which extracts columns of genes from supplementary tables. Genes are given as human symbols even where the study used another organism, and not in the table's order.

Column: pone.0010693.s009.xls-Supplementary_file_4_Compariso-Unnamed_0
Caption: , Files S2–**S4**  Comparison cis eQTL in GHS and the study of Schadt et al.(0.28 MB XLS)  Click here for additional data file
Genes (1494): THUMPD3, KCNMA1, RPN1, SLC44A2, RNF167, OPTN, EDEM2, PFN1, CYP1B1, BPGM, MRPS26, PRSS27, UNG, RABEP1, ANKRD10, NOM1, HEBP2, GGCX, ZNF529, GREM1, ANAPC13, TM2D1, NIN, DBF4, SORD, NSFL1C, ABCA10, AGPS, METTL21A, DEPTOR, NSUN6, CTSB, SMC6, IQSEC3, GSTT1, ACBD4, PTPN18, AFP, PRMT7, SGF29, RPL36AL, PTPN4, APIP, SYT17, MRPL35, ZNF212, NDUFS5, NUCB1, NXN, SLC24A4, SLC17A1, DRAM2, DDT, RETSAT, UGT2B11, DLD, LARP1B, INPP5D, SFT2D1, TSPAN15, GNAL, TIMM10, UBE2Q2, PSMF1, SLC25A19, ZCCHC9, NANS, CCL16, HLA-DQA1, PLTP, TTC32, CTNS, HLA-F, ATP8A1, LRRFIP2, BTN3A3, PSPC1, TRIM29, FIS1, BRCA1, ATP6V1B2, CLASP1, PAOX, STX2, MST1, PPFIA1, SERAC1, RNF169, NOMO3, MTIF2, ADCYAP1, SUMF1, AHI1, UCK2, VN1R2, KDM3B, RRN3, GLCCI1, DMAP1, DDHD2, MCTP2, YWHAH, TDRD9, MAK16, PDE6D, SLC39A8, LRRK2, RSAD2, CDC14A, FTSJ3, NFAT5, B3GALT4, PACSIN2, ARMC1, LILRA3, PARP9, CGGBP1, CEP290, ERCC8, SLC15A3, PKP4, ACACA, WDR77, MGA, HYI, UPF2, TRAPPC2L, PTGR2, SHKBP1, SMU1, UGGT1, ACAD9, BRWD1, TBKBP1, MAP6D1, MAPK9, STXBP4, CIB2, C1GALT1, EIF6, VMO1, RASSF2, LIPC, NCBP1, MAN1A2, SLC25A32, ZNF584, NBPF14, CAST, SCAMP4, THSD4, PEX14, CARD8, ZNF565, ZNF471, LENG1, SLC67A1, TRIM4, IGF2R, BACE1, LRRC61, UGDH, USP48, PRRG2, EPS15, SVBP, GALNT4, NPHP3, PSMA4, RYR2, ABCG5, ZNF713, SYNGR1, FLYWCH1, ZNF329, DIAPH3, FECH, DPF2, MUC20, PEX6, TNS1, PAFAH1B1, CHURC1, DNTTIP1, CCNJ, CERK, HIBCH, STAMBPL1, OSBPL1A, GOLGA3, TADA2A, EPHA2, ALYREF, ATP5PO, PAPSS2, GSTT2, SIRAL2, FBXO38, PROCR, ZNF557, PNPO, TRIP4, MICAL1, VPS11, PARVB, SLC25A27, OCEL1, DUSP22, FZD8, FBXL5, MYOM2, TMEM80, CYP2E1, AP2A2, GAMT, INTS12, SUCLG1, SLC37A1, ATG16L1, RNF40, ENPP4, DMAC2L, DOCK1, SFXN2, NSMAF, SLC35B4, BMPR2, ZNF550, TBC1D7, ADAT2, MTRR, ZNF718, PRKAG2, SLC7A9, CCT5, AP4M1, APOBEC3G, ZSCAN21, CSNK2B, LITAF, FRS3, GNAS, ZNF326, MRPL32, ZNF217, DDX17, DDR1, SLC4A7, MRPL19, PCSK6, VPS41, SHMT1, LIPT1, AP4B1, MRPL43, ZP3, XRCC1, SLC17A3, GAA, MPHOSPH6, CDK13, TNK2, IL16, UBE4B, LILRB4, YBX2, COPS7A, SCLY, HDDC3, TRAF5, PPTC7, TMBIM4, RPAP1, PLB1, SPTY2D1, SEC31B, SRP72, FASTKD1, NCEH1, CELF1, INSR, ST3GAL4, CUL1, SS18L1, COG4, SIPA1, CDS2, SQSTM1, IBTK, ZNF195, THAP3, CD59, SLC25A26, ANXA4, RCN1, WHAMM, MPPE1, TGOLN2, CCDC6, SRSF6, CRYZ, GALNT11, PLEKHA7, TGDS, DHRS7, RAB11FIP5, MMAB, C4A, CWF19L2, ZNF770, OPN1SW, ZNRF3, ZNF283, RHBDF2, TMED8, H2AZ2, PILRB, MTO1, BHLHE40, TFCP2, MKRN2, CEP192, ITGB1BP1, FUT8, MTMR10, LSM8, ARSB, CKB, DNAAF5, RMND5A, PGGHG, MMP25, SHC2, EP300, SLC25A1, ZDHHC11, KLF6, TMEM163, VPS33A, DCP1B, SLC35E2B, SPIRE1, MSH3, POLRMT, RAP1GAP, MRFAP1L1, ANG, MTFMT, WSB1, ODF2L, IP6K3, SNAP29, MLH3, IFRD1, PDE8B, HFE, RCHY1, SGCA, AMDHD1, SRP14, GPBP1L1, SPG21, CDC42SE2, STX8, PHF20L1, STARD7, PPP1R11, KIN, MED19, CCDC25, MED11, NAAA, KLHL5, HAS3, RPS26, MAP2K4, KLRC1, PARP11, ZFP57, GALK1, PTGR3, CLCN6, MICAL2, CORO1C, GCSH, ADARB1, SPRY2, EXD2, SIGLEC16, ACKR3, M6PR, TBC1D16, USP22, RPA2, BCAS2, CSNK1G3, HEXD, NSUN2, GSR, RPS23, GGT1, ATP5F1A, WDR18, NMNAT3, ZNF436, NUDT8, ACOT1, AGA, EYA2, CHID1, NELFCD, MDGA1, IRF2, CDNF, STAT2, S100P, MTHFSD, POLR2L, WDR55, CAB39L, PATJ, PADI4, NFIA, MIF, PGAP6, SNRPA1, NTAN1, EIF2A, PIK3AP1, POLR3B, NIPBL, AP3M2, CAB39, SDC3, AKAP3, PLA2G7, OSGEP, DNAJB14, LGALS4, NT5C2, CREB1, CRBN, VPS29, MAP3K2, ADGRD1, ZNF493, FAM120B, ZNF641, TREML4, MTRF1L, ANPEP, FEM1A, TMTC1, CERS4, TTLL1, PUS3, SPATA7, TULP3, ZDHHC23, SH3GL1, HTR3B, SPATA20, BARD1, USP43, CCDC15, BRSK1, CHAD, FBLIM1, DECR1, NUMA1, H1-0, PRICKLE2, SORBS2, TASP1, LCMT2, RNASEH2B, ABCA5, ASIC1, LNPEP, CD68, ZNF74, IFT172, IMP4, TAP2, LZTR1, STARD3NL, EZR, PTPN1, CRYBB2, TES, AFF4, STYXL1, RAB3IP, METTL8, SCARB2, TTC23, CEBPB, RPL15, STT3A, TSPAN33, CYB5R2, ARHGAP1, PEX7, LGALS2, AKR7A3, MORN2, TIPIN, NT5DC3, CCT2, TMEM106C, CEP89, LIPF, SERPINA1, GIMAP7, PEX26, ESPL1, RPL8, HLA-DRA, CYFIP2, PLCL2, IMPA1, ENO1, RSU1, PGS1, STX7, MIX23, AKAP10, ZFYVE16, COPS2, CTSF, UBE2R2, TENM2, ST14, PITPNA, NDUFS4, KREMEN1, NAPG, CCDC102A, MRPL34, MRPL36, SHPRH, REEP5, ASAP3, MALL, CALD1, ANAPC4, NAGLU, CLEC3B, GINS3, WDR25, POMC, ZMYND12, TSPAN4, TMEM177, SPATS1, MTPAP, ARMC9, CCDC77, KDM4B, PGM2L1, SLC29A4, USP39, THAP6, ALG11, CSTA, ACOT13, BLVRB, WDR6, HMBS, ZNF654, EIF2B2, CD9, AMFR, TMEM170A, ALDH5A1, ICA1, PCDHGA10, TRPT1, CFD, CDK10, PPIG, CYB5D2, MAPDA, TLR1, ASNS, NOL6, DYNC2I1, TMEM9B, PEX11A, PLEK, ZFAND4, KBTBD2, CEBPZ, AVPI1, CASP7, UGGT2, MICB, TNFRSF10A, ABCC9, CDK12, STRN3, BNIP1, FAM76B, PCCA, TMEM255B, SCN4B, GAB2, SAV1, NOP10, ZBTB25, FPR1, CPXM2, ERCC2, SIRT4, DDX6, SNX18, LRRC8C, SLC15A4, ZFYVE21, TMPRSS3, GNL2, SRRM2, STAT6, SPATA6, HPS1, DNALI1, NINJ2, LMBR1, ASRGL1, PPP2CB, ACAP1, HOXD13, EIF4B, CASP5, MATN2, CEP57, TRIP10, WDR48, SH3YL1, NUDT13, IL17D, CPNE1, GNAI3, CENPN, SKAP2, COQ6, GUF1, POLI, CHEK2, ARL5B, CWF19L1, RPS6KB2, VCP, COX7A1, SUMF2, TCP11, ANKRD22, MAPRE2, ZNF37A, FAAH, CHI3L2, TSPAN8, SEC61G, GSTA4, POLE4, AQP3, MBD4, PGAP3, AAK1, CPSF1, PON2, YPEL1, PPHLN1, TRPS1, MAK, CASP9, LACTB2, DHFR2, COG5, TPK1, MOCS1, MMRN1, DHX33, ESYT2, ZHX2, STON1, SLC37A3, TAF6, TRIM5, RPS16, SSBP3, SCRN2, ACO1, VAV2, SRRM1, GPR160, BRMS1L, ZNF561, LRRFIP1, SLC11A2, PLA2G6, CTBS, TREX1, LAPTM4B, CD151, SP2, NUDT19, USP36, SPSB2, STK17B, GLT1D1, DDX43, GET1, ANKRD7, TGFA, MRPS10, SLC2A8, TMEM50A, OSBPL6, KLF12, KDM1A, ATP8B4, MAN1C1, ZNF133, PCMTD1, MARCKS, TRIM24, DACH1, ZNFX1, DISP2, ZNF593, ENOSF1, ARHGAP10, GNPDA2, TMEM116, B3GAT1, SNX1, AFDN, TRAM2, TGFBI, RPF2, EXOC2, ZFP30, PASK, GRK4, TRIM63, TSGA10, PTCRA, DBN1, NMB, RFTN1, PITPNC1, PTBP2, PAXIP1, SIGLEC12, RCAN2, CLOCK, RAB40C, FAHD1, SERPINB9, ABCB9, ZNF420, HNRNPH1, KLRG1, OGFR, UBN1, SNX19, CC2D1B, NFATC3, PECAM1, DCLRE1B, TMEM39A, WDR45B, ALPK2, NMRAL1, MRPL18, PELO, ARF5, CTNNB1, MAPK8IP3, LRRC14, SPOCK1, ULK3, NAGPA, IFI35, VKORC1, SCAMP5, PDHB, IRAG1, GLIPR1, ZNF502, SLC35A4, TRIM38, SUPV3L1, C1QBP, ANKRD27, CAPS, SMCHD1, KCTD15, SCO1, SLC45A2, ELK3, ART4, RNF157, PSMB1, SLC12A2, DOK6, PIGZ, FAM20A, IGFLR1, BORCS5, LYSMD3, DAD1, CSDE1, TMEM71, PGGT1B, AFG2B, MED8, ESS2, TNPO3, RBBP8, PKNOX1, PLSCR4, TNIP2, GUSB, MDH1, TLE6, HARS2, SSR3, CRNKL1, LRRC46, HMBOX1, NOP56, PRKCH, HLA-DRB5, CEP63, NMNAT1, DTNBP1, NQO2, LIN7B, TRAPPC4, PCDHA5, LSM5, TIMM13, U2AF1L4, FGD6, PRR15, MRPL21, CYP4V2, NUDT18, CAPN12, RFWD3, CAND1, SNRNP40, PCDHAC2, MGMT, TFB1M, WDR41, NPTXR, TGFBR2, MARCHF2, EIF2B5, PLAAT3, VCL, FADS1, GSDMA, LYZ, ATP5IF1, RNASEH2C, CENPQ, XRRA1, SERBP1, CA5A, CNDP2, GNAT2, FKBP1A, PIGX, UBLCP1, SPART, YPEL4, NEK10, POU6F1, POLR2J, KDM1B, RNPS1, TSFM, F2RL1, DOCK5, AMIGO1, BTBD10, PSPH, TSPAN10, ICAM3, PCDHA11, TMEM147, ATP7B, SETD4, ST7L, NEB, BBS10, MAN1A1, REPS1, DENND2D, RHOF, SCN9A, TIAM1, ZNF611, RINT1, IFI27L1, EVC, ST3GAL5, PGBD1, TTLL12, DENND3, AOAH, ADRA1A, LRRC57, NUDT4, FAM86B1, SLC39A10, EPHX1, DIDO1, CTSH, PRSS23, SLC35B2, SPDL1, APOC2, GBP3, PXK, ADCY9, COL23A1, SREBF1, CAND2, MRPL39, ZBTB49, MTERF4, PHF11, PITRM1, POLR1H, ZCCHC14, VPS28, HERPUD2, SRR, LAMA5, IFIT5, LY75, QRSL1, CTSC, CD82, ALMS1, H2AC8, ALKBH8, ZNF585A, RIOK1, TBC1D5, ZNF528, PTTG1IP, STOX2, MARVELD3, COMT, ABHD12, GAK, PLPP6, SVIL, CLEC1A, NFU1, NGFR, KARS1, ELAC2, HOOK3, ACTR5, ZNF404, FBXL17, PTPN12, NCKIPSD, AXL, IFI27L2, PKD2L1, AKAP8, SLC2A9, DOCK7, GPSM2, USP8, HOXB6, TRIB2, MRPL42, BAIAP2L2, TMEM176B, CYBRD1, RAB8A, ARL17A, IDO2, HLA-DQA2, ECHDC1, SMUG1, CARHSP1, NME1, P2RX7, CAV2, PIKFYVE, POMZP3, GUCA1B, WDR5B, NUMBL, RAD51, ABT1, GMDS, ACTG1, TRDMT1, MELTF, CARD6, UPF3A, TSEN34, CDKAL1, DDX11, TFG, MINDY2, NUCLEOLIN, CCT6B, SLC6A13, CFHR2, NRXN2, RPP30, CRIM1, KEAP1, LARS1, MRPL44, LHFPL4, MCM3AP, ZDHHC7, METTL15, UROS, CRIPT, TPCN2, NMT2, TXNDC11, CSTB, NT5C3B, MPHOSPH10, EEF1AKMT3, CHCHD6, PAIP1, LEAP2, RNF141, PDLIM5, C1RL, BBS1, OCIAD1, PPIL3, ZNF652, HLA-A, MTA3, GPHN, ZNF626, TMEM50B, LRRC37A, USP6NL, ATP6V1E1, RREB1, CD86, ZNF766, SOWAHC, GSTO2, BCL2A1, STK38, ZNF230, TMED6, ULK2, FADS3, LIG3, CST7, MAN2B1, WWOX, ZNF200, FBXW8, MRPL40, INTS6, EVC2, HDHD2, TIMM22, UBE2L6, PIGN, SETD6, ZNF605, TREM1, SLC8B1, RFX7, VPS36, ITPA, EXOC4, ANKRD9, GPRIN3, MED4, ABTB3, BTN3A2, GSTM4, MRPL37, SPAG7, POU2F3, GIMAP1, TIGD7, MAN2B2, LYSMD4, MACO1, HS6ST1, POLR3F, HPS6, SLC6A6, ITGB3BP, NUBP2, TSLIG3C, SRD5A1, GLDC, GOLGA8A, TMC4, OTUD1, TCFL5, NDFIP1, EPS8L2, EAF2, LRRC23, PCYOX1L, RAB35, TSPAN14, HLA-DQB2, SLC23A3, LCOR, H2AJ, ZNF600, EFEMP2, RDH13, FEZ1, RNF123, CTNNA1, RAD51C, BPI, WNT2B, KMT5C, KLHDC4, ANAPC10, AGO2, MRPL52, CD33, RPS6KB1, YIPF5, ARL6IP5, BAG5, INHBB, GNPNAT1, HP1BP3, TMEM64, SERTAD3, PTP4A3, NME4, NUDT2, CDK14, GOLIM4, LEPROT, MUC3B, MMP23B, GNMT, PSIP1, RTN3, PSRC1, XYLT2, SPAG1, SMAD4, ITPR3, CYP2U1, GCDH, GPR180, ACADS, PSMA5, USP45, PPM1J, PIK3R4, CAP1, HSPA8, GFOD1, FOLR3, USF1, NPR2, MAN2A1, ALG1, CALM2, CD300C, CYP2D6, BLVRA, ETV2, SFTPD, PAX2, TPRKB, ITGAM, CFDP1, DECR2, TRIM39, HBG2, DNAJC15, CEP250, SLC25A12, ORMDL1, PECR, HBS1L, OR7D2, TSEN2, NRG1, CASP8, EPSTI1, UBA52, TEX101, SLC35F5, SENP3, ZNF516, ATP23, RPUSD4, SNIP1, COG7, BSG, IPO8, H6PD, PTDSS2, ASGR2, HSD17B13, ASAP2, LTBP4, GRTP1, STAM, MRPL14, MYL4, MAPKBP1, HSPA1L, LCLAT1, FAM53A, TRIM9, CELA1, PSMC1, LGI2, SLC5A9, CXCL14, GRIN3A, COMMD7, DUS3L, IL1RAP, RPS5, IGHMBP2, COPG1, BBS2, ANKRD28, LIAS, FRMD4B, FCN3, ACER3, GTPBP4, YWHAE, PRKD3, OPA3, ZBTB7A, SOCS5, RPP21, HLA-DRB1, UNC5B, RRBP1, SLC2A3, NUP42, AP3S2, WASF3, SLC6A16, PIK3C3, NUDT14, WDSUB1, EXOSC7, CDRT4, NPEPL1, GSTM1, DCTD, TMX4, PMS2, OTUD4, EIF2AK2, HLA-DQB1, CD40, TRIM23, MESP1, HDAC9, HELB, KPNA3, CHST3, LGALS12, SMARCB1, ROPN1B, MRE11, CBR3, RNGTT, HIBADH, SYNJ1, TREH, OGFOD1, ARIH1, NPHP4, COX10, APOC1, MYOM1, ETHE1, SLC7A6OS, ISCU, SLC9A8, NUP50, BTBD16, SNX16, JRKL, SYNJ2BP, EGLN3, KIFC1, MXRA7, LINS1, CAMKK2, B3GLCT, DDX55, PTPRF, SMARCE1, MORC2, OSBPL11, DHX32, CYB561D2, DPY19L3, RPL28, PLS1, GALC, ZNF93, PLCB2, PPP2R3A, PTS, SYNJ2, LRRC19, MANBA, F12, LPA, STIL, ALDH16A1, TTC12, PPM1K, UNC93B1, SLC22A5, SCRN3, ZNF266, DNAAF1, GRIN3B, RNF34, EIF2B1, SORT1, ITGA2, TMX1, DAAM1, FADS6, RNF168, BCR, ATP6V1D, ACVR2A, MRPL48, DOP1A, KRT1, ARHGEF19, FAM90A1, DAP, GNA11, ZNF544, TAPBPL, SLC68A1, TAF11, PRMT2, SLC29A3, TPP2, MTMR3, JAZF1, CDC7, GAS6, TOMM7, HLA-C, SP100, SH3RF1, SLC38A1, SPON2, DYNLRB1, XYLB, NEK3, AVEN, FAM174A, DOK7, MOCOS, HS3ST3B1, COL9A3, DYNLRB2, VDR, MARCHF5, USP1, FHL2, NPRL2, FBXO15, MT2A, MORF4L1, ZNF211, TTF2, H1-3, KRTCAP3, CAMLG, CD52, PARD3, IRF5, FLCN, RPS12, ZFP69, CES5A, GIMAP5, RPL14, EFHB, ZDHHC24, PDCD2, USP35, LONP1, ADHFE1, SNU13, GSTM3, ALDH18A1, NECTIN2, TOPORS, GTF2H1, XRN2, BRI3, XPNPEP3, ZNF555, POLQ, OAS1, PRKAB1, FANCA, CELSR2, DHRS4, CHAF1A, RPGRIP1, HSPA4, TRNT1, SERPINF1, HYAL3, HBG1, ACOT2, LAPTM5, PRSS35, ZFAND2A, DCTN5, PSMD9, PCYT1A, GSTA3, WARS2, AIMP1, VEZF1, NFE2L2, HAUS2, RTL6, UBE2U, BTNL3, PLAGL1, BTN3A1, HOXB2, CCDC127, ZFYVE19, MTMR11, SULT1B1, PGA5, CNP, CNKSR1, COPS7B, TRMT13, DOP1B, ABAT, NDUFV3, SKAP1, ZNF598, TMEM87B, KCNQ1, RUFY1, SLC24A1, MMACHC, NLN, FOXRED1, GTF2A2, KPNA6, ANKRD26, PGM1, ASAP1, SEC61A1, LIPA, TAB2, TCN2, MBOAT1, SF3A3
